Gene lists read by software from the paper's tables and supplementary files (Rummagene). Names were converted to human gene symbols, whatever the organism studied; row order is not kept.

Genes (6): MYLK FLNA MYH11 TAGLN GAPDH SOD3
Column: br-05-04-0421.nxml--Target_gene
Caption: according to their expression and GO classification using RT-qPCR; the results are shown in **Table IV**  Gene validation using RT-qPCR (n=3)GeneMYLKMYH11FLNASOD3TAGLNPKD-1

Genes (5): MYH11 TAGLN MYLK SOD3 FLNA
Column: br-05-04-0421.nxml--Unnamed_0
Caption: according to their expression and GO classification using RT-qPCR; the results are shown in **Table IV**  Gene validation using RT-qPCR (n=3)GeneMYLKMYH11FLNASOD3TAGLNPKD-1

Paper: PMC5038499
